Paper: PMC8668339 (part 2 of 2)
Source: Rummagene, which extracts columns of genes from supplementary tables. Genes are given as human symbols even where the study used another organism, and not in the table's order.

Column: Data_Sheet_1.xlsx-Exosomes-STable_3-Secretomes_Exosome_LPI_treated_HAECs_vs_Control_HAECs_upregulated_genes_923_-_Continuous_4
Caption: while those with expression decrease of more than log2 (1) were defined as downregulated (**Supplementary Tables**)  Click here for additional data file
Genes (56): AP1G1 ARHGEF12 CBX1 CDC42 CHST1 CLTC CSNK1A1 CYBRD1 DCBLD2 DHFR DOCK5 DYNC1LI1 FAM120B FANCI FUT8 GBE1 HEXB HOOK3 HYCC1 IGF2BP3 LMBRD1 MED23 MMRN1 MYO10 NAA15 NKRF NR3C1 NUDT9 OSTF1 OXSR1 PCNA PDS5A PFDN2 PITPNB PRKAB2 PRPF38B PSME4 PTPRG QPCT RAB22A RAB3GAP2 RBL2 RBM12 RHOBTB3 SAMHD1 SNX5 STX2 TACSTD2 TARBP1 TBC1D17 TSLIG3A TYW5 UBQLN1 WASF3 WDR33 ZNF516

Column: Data_Sheet_1.xlsx-Exosomes-STable_3-Unnamed_39
Caption: while those with expression decrease of more than log2 (1) were defined as downregulated (**Supplementary Tables**)  Click here for additional data file
Genes (54): ABL2 ARFGEF1 BICC1 CAPRIN1 CBX5 CD82 CDC23 CDC42BPA CDK6 CDV3 CHD6 CKAP5 CTNNB1 DDHD2 DERA DLC1 DNAJC13 DOCK1 EPB41L3 EPB41L5 FKBP5 GIMAP4 INHBA ISCU KIF2A MAP4K4 MTSS1 NOL8 PIK3CA PPFIBP1 PRKACB PRSS23 RASA1 RBMX SFPQ SLFN11 SMARCA2 SMC4 SNCA SPAG9 STOM TBCK TIAL1 TM9SF2 TMEM50A TRIP12 TTC3 TUT7 UBE2G1 UFL1 USP8 USP9X UTP20 VIM

Column: Data_Sheet_1.xlsx-Exosomes-STable_3-Unnamed_42
Caption: while those with expression decrease of more than log2 (1) were defined as downregulated (**Supplementary Tables**)  Click here for additional data file
Genes (10): ENTPD4 FAF2 FRYL JAK1 RRAGC SERINC3 TAOK1 USP7 WASF1 XRN2

Column: Data_Sheet_1.xlsx-Cytokines-Unnamed_1
Caption: while those with expression decrease of more than log2 (1) were defined as downregulated (**Supplementary Tables**)  Click here for additional data file
Genes (51): ACTR3 B2M BMP2 CDC42 COPS2 CRK DOCK1 DOCK10 DOCK5 DOCK9 ELF1 FOXN3 FOXO3 FRYL GPAM IGF2BP3 IK IL3RA INHBA IQCB1 ITGB1 JAK1 JAK2 LIFR MKKS MOB1A NFAT5 NPTN PDCD6IP PIK3CA PIK3CB PKN2 POU4F1 PRKACB PRPF40A PTPN4 PTX3 RASA1 RIPK2 RPS6KA5 SETD2 SETX SIRT1 SNX18 SOCS6 SOS1 USP8 VIM YWHAZ ZNF302 ZNF654

Column: Data_Sheet_1.xlsx-Cytokines-Unnamed_3
Caption: while those with expression decrease of more than log2 (1) were defined as downregulated (**Supplementary Tables**)  Click here for additional data file
Genes (64): AKT1 ANKRD2 ASB13 AURKB BAP1 BMP4 BRCA2 CARD11 CDC25B CDCA4 CENPV CHMP1A CNTROB CORO1A CRKL CSF1R CTF1 CUL7 DCTN1 DNHD1 DOCK6 DPYSL3 ESPL1 FAM3A FES FLOT1 FLRT1 FMNL1 FN1 FSCN1 GDF15 GDF6 GIPC1 GPI GSTM4 HAX1 HK1 IL17RA IL21R IL6 INCENP INPPL1 IRAK1 JTB KIFC3 KLHL21 LRRC4B MAP2K6 MAPK7 MAVS MICAL3 MR1 NCAPH2 NRG1 PTPN14 RAPGEF1 RHOA RHOB SRC STAT5A TGFB2 TIRAP UNC119B ZFYVE26

Column: Data_Sheet_1.xlsx-Cytokines-Unnamed_5
Caption: while those with expression decrease of more than log2 (1) were defined as downregulated (**Supplementary Tables**)  Click here for additional data file
Genes (39): ADAM15 AGPAT2 AXL BCL2L1 CDKN1A CSK CUEDC2 EPB41 GRB2 HSPA8 IL4R INPP5D JUND LRP8 LTBP1 LZTS2 MAP2K5 MAPK8IP3 MMP2 MYD88 MYH9 NFKB1 PIK3CD PPP1R11 SDC1 SMAD3 SRA1 TICAM1 TIMP1 TIMP2 TNFRSF1B TPX2 TRAF3 TXLNA TYK2 U2AF2 UBC YARS1 ZFYVE19

Column: Data_Sheet_1.xlsx-ROS-Symbol
Caption: while those with expression decrease of more than log2 (1) were defined as downregulated (**Supplementary Tables**)  Click here for additional data file
Genes (160): AATF ACE2 ACOD1 ACP5 AGT AGTR1 AKR1C3 ALOX12 APOA4 ARF4 ATG5 ATP5IF1 ATP7A BCL2 BCO2 BCR BECN1 BIRC2 BMP7 BNIP3 BRCA1 BST1 CCN1 CCN2 CCS CD177 CD36 CDKN1A COQ7 CPS1 CRP CRYAB CYB5R4 CYBA CYBB CYP1B1 DDIT4 DHFR DRD5 DUOX1 DUOX2 DUOXA1 DUOXA2 EDN1 EGFR EIF6 EPHX2 F2 F2RL1 FANCC FBLN5 FOXM1 FOXO1 FPR2 G6PD GADD45A GCH1 GLS2 GNAI2 GNAI3 GRB2 GSTP1 HDAC6 HIF1A HK2 IFI6 IL19 IMMP2L ITGAM ITGB2 LEP LRRK2 MAPK14 MAPT MMP3 MPO MPV17 MT-ND2 MT3 NCF1 NCF2 NCF4 NDUFA13 NDUFAF2 NDUFS1 NDUFS3 NDUFS4 NFE2L2 NNT NOS2 NOS3 NOX1 NOX3 NOX4 NOX5 NOXA1 NOXO1 NQO1 NQO2 NRROS P2RX7 PARK7 PARL PAX2 PDGFB PDGFRB PDK3 PDK4 PID1 PINK1 PLA2R1 PLIN5 PMAIP1 PON3 PRCP PRDX1 PRDX2 PREX1 PRG3 PRKCD PRKN RAC1 RAC2 RFK RGN RIPK1 RIPK3 RNF41 ROMO1 SELENOS SESN1 SESN2 SFTPD SH3PXD2A SH3PXD2B SIRT2 SIRT3 SIRT5 SOD1 SOD2 SOD3 STK17A SYK SZT2 TFAP2A TGFB1 TGFBR2 THBS1 TIGAR TLR2 TLR6 TNF TP53 TSPO TUSC2 TYROBP VAV1 VDAC1 XDH ZC3H12A

Column: Data_Sheet_1.xlsx-TF-LPI
Caption: while those with expression decrease of more than log2 (1) were defined as downregulated (**Supplementary Tables**)  Click here for additional data file
Genes (68): ATF1 BACH1 BBX CREB3L1 CREM EGR1 ELF2 ELK3 ETS1 FOS FOXF1 FOXN2 HEY1 HIF1A HIVEP2 ID1 ID2 ID3 IKZF5 KLF3 MECOM MEF2C MITF NFKBIZ NR4A3 PLAGL1 PRRX1 RORA SMAD1 SMARCE1 SP4 TCF4 TFAM THAP1 TRERF1 ZBTB2 ZBTB6 ZC3H8 ZEB2 ZFP1 ZNF121 ZNF124 ZNF143 ZNF160 ZNF180 ZNF19 ZNF22 ZNF25 ZNF280C ZNF347 ZNF433 ZNF484 ZNF502 ZNF507 ZNF547 ZNF551 ZNF585B ZNF597 ZNF613 ZNF614 ZNF664 ZNF674 ZNF701 ZNF705G ZNF766 ZNF813 ZNF860 ZNF891

Column: Data_Sheet_1.xlsx-TF-Unnamed_2
Caption: while those with expression decrease of more than log2 (1) were defined as downregulated (**Supplementary Tables**)  Click here for additional data file
Genes (68): AEBP2 ATF2 BMAL2 BNC1 BNC2 CDC5L CEBPG CLOCK CREB1 E2F3 E2F8 ELF1 ELK4 ETV1 FOXJ3 GABPA HBP1 HES1 KLF11 KLF6 LRRFIP1 LYAR MEF2A MEIS2 MIER1 MIER3 MXD1 NCOA2 NFAT5 NFE2L3 NFIA PBRM1 PLAG1 POU2F1 PROX1 PURB RBPJ REST SMAD4 SMAD5 SMARCA5 SP3 TCF12 TEAD1 VEZF1 ZBED5 ZBTB33 ZBTB38 ZFX ZFY ZHX1 ZKSCAN2 ZNF100 ZNF195 ZNF24 ZNF268 ZNF277 ZNF281 ZNF302 ZNF350 ZNF440 ZNF451 ZNF652 ZNF697 ZNF700 ZNF79 ZNF800 ZNF880

Column: Data_Sheet_1.xlsx-TF-Unnamed_4
Caption: while those with expression decrease of more than log2 (1) were defined as downregulated (**Supplementary Tables**)  Click here for additional data file
Genes (36): CREBL2 DMTF1 ETV3 FLI1 FOXN3 FOXO3 HMG20A HMGXB4 JARID2 KLF10 MAX MTF1 NFE2L2 NFIB NFYB NR2F1 NR2F2 NR3C1 POU4F1 RARB RC3H2 SFPQ SMAD2 SOX4 SP100 TFEC ZKSCAN1 ZNF148 ZNF175 ZNF426 ZNF430 ZNF449 ZNF468 ZNF644 ZNF654 ZNF776

Column: Data_Sheet_1.xlsx-TF-Unnamed_6
Caption: while those with expression decrease of more than log2 (1) were defined as downregulated (**Supplementary Tables**)  Click here for additional data file
Genes (68): ARID5A CSRNP1 CXXC1 DLX2 ESX1 FOXK1 GATA6 HIC1 HINFP HLX HMGXB3 IRF1 IRF6 JDP2 JUND KLF16 L3MBTL1 LYL1 MIER2 MLXIP MXD4 MYBL2 MYCL RXRA RXRB SIX2 SMAD6 SOX12 SOX13 SOX18 SREBF2 SSRP1 STAT5A TAL1 TBX1 TEAD2 THAP4 THAP7 TWIST2 UBTF USF1 VDR ZBTB39 ZBTB7B ZC3H4 ZFAT ZFPM1 ZHX3 ZNF117 ZNF213 ZNF263 ZNF324 ZNF324B ZNF335 ZNF398 ZNF416 ZNF467 ZNF500 ZNF543 ZNF584 ZNF610 ZNF618 ZNF749 ZNF878 ZNFX1 ZSCAN2 ZSCAN20 ZSCAN9

Column: Data_Sheet_1.xlsx-TF-Unnamed_8
Caption: while those with expression decrease of more than log2 (1) were defined as downregulated (**Supplementary Tables**)  Click here for additional data file
Genes (36): ARNT CSRNP2 DNMT1 ETV5 FOXC2 FOXJ2 GATAD2A HES2 HMBOX1 HMG20B KDM2A KDM5B MBD1 NFE2L1 NFKB1 NONO NSD2 SMAD3 SOX17 TCF25 TEF TFE3 TOX2 TOX4 YBX3 ZBTB40 ZBTB47 ZNF445 ZNF516 ZNF526 ZNF672 ZNF71 ZNF710 ZNF740 ZNF746 ZSCAN31

Column: Data_Sheet_1.xlsx-MitoCarta-Symbol
Caption: while those with expression decrease of more than log2 (1) were defined as downregulated (**Supplementary Tables**)  Click here for additional data file
Genes (1154): AADAT AARS2 AASS ABAT ABCA13 ABCA9 ABCB10 ABCB6 ABCB7 ABCB8 ABCB9 ABCD1 ABCD2 ABCD3 ABCF2 ABHD10 ABHD11 ACAA1 ACAA2 ACACA ACACB ACAD10 ACAD11 ACAD8 ACAD9 ACADL ACADM ACADS ACADSB ACADVL ACAT1 ACCS ACLY ACO1 ACO2 ACOT13 ACOT2 ACOT7 ACOT9 ACOX1 ACOX3 ACP6 ACSF2 ACSF3 ACSL1 ACSL4 ACSL6 ACSM1 ACSM2A ACSM3 ACSM5 ACSS1 ACSS3 ACYP2 ADCK1 ADCK2 ADCK5 ADHFE1 AFG1L AFG3L2 AGK AGMAT AGPAT5 AGR2 AGXT AGXT2 AHCYL1 AIFM1 AIFM2 AIFM3 AK2 AK3 AK4 AKAP1 AKAP10 AKR1B10 AKR7A2 ALAS1 ALAS2 ALDH18A1 ALDH1B1 ALDH1L1 ALDH1L2 ALDH2 ALDH3A2 ALDH4A1 ALDH5A1 ALDH6A1 ALDH7A1 ALDH9A1 ALKBH1 ALKBH3 ALKBH7 AMACR AMT ANGEL2 APEX2 APOO APOOL ARF5 ARG2 ARL2 ARMC10 ARMS2 ASAH2 ATAD1 ATAD3A ATAD3B ATIC ATP10D ATP23 ATP5F1A ATP5F1B ATP5F1C ATP5F1D ATP5F1E ATP5IF1 ATP5MC1 ATP5MC2 ATP5MC3 ATP5ME ATP5MF ATP5MF-PTCD1 ATP5MG ATP5MJ ATP5MK ATP5PB ATP5PD ATP5PF ATP5PO ATPAF1 ATPAF2 ATXN2 AUH AURKAIP1 BAD BAK1 BAX BCAT2 BCKDHA BCKDHB BCKDK BCL2 BCL2L1 BCL2L13 BCL2L2 BCS1L BDH1 BID BLOC1S1 BLTP2 BNIP3 BNIP3L BOLA1 BOLA3 BPHL C15orf40 C15orf61 C1QBP C2orf69 C5orf63 C6orf136 C8orf82 CA5A CA5B CARS2 CASP8 CAT CBR3 CBR4 CCDC127 CCDC51 CCDC90B CCT7 CDC25C CEP89 CHCHD1 CHCHD10 CHCHD2 CHCHD3 CHCHD4 CHCHD5 CHCHD6 CHCHD7 CHDH CHPT1 CISD1 CISD2 CISD3 CKMT1A CKMT1B CKMT2 CLIC4 CLPB CLPP CLPX CLYBL CMC1 CMC2 CMC4 CMPK2 COA1 COA3 COA4 COA5 COA6 COA7 COA8 COASY COMT COMTD1 COQ10A COQ10B COQ2 COQ3 COQ4 COQ5 COQ6 COQ7 COQ8A COQ8B COQ9 COX10 COX11 COX14 COX15 COX16 COX17 COX18 COX19 COX20 COX4I1 COX4I2 COX5A COX5B COX6A1 COX6A2 COX6B1 COX6B2 COX6C COX7A1 COX7A2 COX7A2L COX7B COX7C COX8A COX8C COXFA4 COXFA4L3 CPOX CPS1 CPT1A CPT1B CPT1C CPT2 CRAT CRLS1 CROT CRY1 CRYZ CS CYB5A CYB5B CYB5R2 CYB5R3 CYC1 CYCS CYP11A1 CYP11B2 CYP24A1 CYP27A1 CYP27B1 D2HGDH DAP3 DARS2 DBI DBT DCAKD DCXR DDAH1 DDX28 DECR1 DELE1 DEPP1 DGLUCY DGUOK DHCR24 DHODH DHRS1 DHRS4 DHRS7B DHRSX DHTKD1 DHX30 DIABLO DLAT DLD DLST DMAC2 DMAC2L DMGDH DMPK DNA2 DNAJA3 DNAJC11 DNAJC15 DNAJC19 DNAJC28 DNAJC30 DNAJC4 DNLZ DNM1L DTYMK DUS2 DUSP26 DUT EARS2 ECH1 ECHDC1 ECHDC2 ECHDC3 ECHS1 ECI1 ECI2 ECSIT EEFSEC EFHD1 EHHADH ELAC2 EMC2 ENDOG EPHX2 ERAL1 ETFA ETFB ETFDH ETFRF1 ETHE1 EXOG FABP1 FAHD1 FAHD2A FAM162A FAM185A FARS2 FASN FASTK FASTKD1 FASTKD2 FASTKD3 FASTKD4 FASTKD5 FBXL4 FDPS FDX1 FDX2 FDXR FECH FH FHIT FIS1 FKBP10 FKBP8 FLAD1 FOXRED1 FPGS FTH1 FTMT FUNDC1 FUNDC2 FXN GADD45GIP1 GAPDH GATB GATC GATD3 GATM GCAT GCDH GCSH GDAP1 GFER GFM1 GFM2 GHITM GK GLDC GLOD4 GLRX2 GLRX5 GLS GLS2 GLUD1 GLYAT GLYCTK GNG5 GOLPH3 GOT2 GPAM GPD2 GPI GPT2 GPX1 GPX4 GRHPR GRPEL1 GRPEL2 GRSF1 GSR GSTK1 GSTO1 GSTZ1 GTPBP10 GTPBP3 GTPBP6 GUF1 GUK1 HADH HADHA HADHB HAGH HAO2 HARS2 HCCS HDHD3 HDHD5 HEBP1 HEMK1 HIBADH HIBCH HIGD1A HIGD2A HINT1 HINT2 HINT3 HK1 HK2 HMBS HMGCL HMGCS2 HOGA1 HSCB HSD17B10 HSD17B4 HSD17B8 HSDL1 HSDL2 HSPA9 HSPB7 HSPD1 HSPE1 HTATIP2 HTRA2 IARS2 IBA57 IDE IDH1 IDH2 IDH3A IDH3B IDH3G IDI1 IFI27 IMMP1L IMMP2L IMMT ISCA1 ISCA2 ISCU ISOC2 IVD KARS1 KGD4 KIF1B KMO KRT5 KYAT3 L2HGDH LACTB LACTB2 LAMC1 LAP3 LARS2 LDHAL6B LDHB LDHD LETM1 LETM2 LETMD1 LIAS LIPT1 LIPT2 LONP1 LONP2 LRPPRC LYPLA1 LYPLAL1 LYRM1 LYRM2 LYRM4 LYRM7 LYRM9 MACROD1 MALSU1 MAOA MAOB MARCHF5 MARS2 MAVS MCAT MCCC1 MCCC2 MCEE MCRIP2 MCU MCUB MCUR1 MDH1 MDH2 ME1 ME2 ME3 MECR METAP1D METTL15 METTL17 METTL5 METTL8 MFF MFN1 MFN2 MGARP MGME1 MGST1 MGST3 MICOS10 MICOS13 MICU1 MICU2 MIEF1 MIMS1 MIMS2 MIPEP MISO1 MIX23 MLH1 MLYCD MMAB MMACHC MMADHC MMUT MOCS1 MPC1 MPC1L MPC2 MPST MPV17 MPV17L MPV17L2 MRM1 MRM2 MRM3 MRPL1 MRPL10 MRPL11 MRPL12 MRPL13 MRPL14 MRPL15 MRPL16 MRPL17 MRPL18 MRPL19 MRPL2 MRPL20 MRPL21 MRPL22 MRPL23 MRPL24 MRPL27 MRPL28 MRPL3 MRPL30 MRPL32 MRPL33 MRPL34 MRPL35 MRPL36 MRPL37 MRPL38 MRPL39 MRPL4 MRPL40 MRPL41 MRPL42 MRPL43 MRPL44 MRPL45 MRPL46 MRPL47 MRPL48 MRPL49 MRPL50 MRPL51 MRPL52 MRPL53 MRPL54 MRPL55 MRPL57 MRPL58 MRPL9 MRPS10 MRPS11 MRPS12 MRPS14 MRPS15 MRPS16 MRPS17 MRPS18A MRPS18B MRPS18C MRPS2 MRPS21 MRPS22 MRPS23 MRPS24 MRPS25 MRPS26 MRPS27 MRPS28 MRPS30 MRPS31 MRPS33 MRPS34 MRPS35 MRPS5 MRPS6 MRPS7 MRPS9 MRRF MRS2 MSRA MSRB2 MSRB3 MT-ATP6 MT-ATP8 MT-CO1 MT-CO2 MT-CO3 MT-CYB MT-ND1 MT-ND2 MT-ND3 MT-ND4 MT-ND4L MT-ND5 MT-ND6 MTARC1 MTARC2 MTCH1 MTCH2 MTCP1 MTERF1 MTERF2 MTERF3 MTERF4 MTFMT MTFP1 MTFR1 MTFR1L MTG1 MTG2 MTHFD1 MTHFD1L MTHFD2 MTHFD2L MTHFS MTIF2 MTIF3 MTO1 MTPAP MTRES1 MTRF1 MTRF1L MTRFR MTX1 MTX2 MUL1 MUTYH MYG1 NADK2 NAGS NARS2 NAXD NAXE NBR1 NCEH1 NCOA4 NDUFA1 NDUFA10 NDUFA11 NDUFA12 NDUFA13 NDUFA2 NDUFA3 NDUFA5 NDUFA6 NDUFA7 NDUFA8 NDUFA9 NDUFAB1 NDUFAF1 NDUFAF2 NDUFAF3 NDUFAF4 NDUFAF5 NDUFAF6 NDUFAF7 NDUFAF8 NDUFB1 NDUFB10 NDUFB11 NDUFB2 NDUFB3 NDUFB4 NDUFB5 NDUFB6 NDUFB7 NDUFB8 NDUFB9 NDUFC1 NDUFC2 NDUFS1 NDUFS2 NDUFS3 NDUFS4 NDUFS5 NDUFS6 NDUFS7 NDUFS8 NDUFV1 NDUFV2 NDUFV3 NEU4 NFS1 NFU1 NGRN NIF3L1 NIPSNAP1 NIPSNAP2 NIPSNAP3A NIPSNAP3B NIT1 NIT2 NLN NLRX1 NME3 NME4 NME6 NMNAT3 NNT NOA1 NRDC NSUN3 NSUN4 NT5C NT5DC2 NT5DC3 NT5M NTHL1 NUBPL NUCB2 NUDT13 NUDT19 NUDT2 NUDT5 NUDT6 NUDT8 NUDT9 OAT OBSCN OCIAD1 OCIAD2 OGDH OGDHL OGG1 OMA1 OPA1 OPA3 OSBPL1A OSGEPL1 OTC OXA1L OXCT1 OXLD1 OXNAD1 OXR1 OXSM P4HB PABPC5 PACSIN2 PAICS PAK5 PAM16 PANK2 PARK7 PARL PARS2 PC PCBD2 PCCA PCCB PCK2 PDE12 PDF PDHA1 PDHA2 PDHB PDHX PDK1 PDK2 PDK3 PDK4 PDP1 PDP2 PDPR PDSS1 PDSS2 PET100 PET117 PEX11B PGAM5 PGS1 PHB1 PHB2 PHYH PI4KA PICK1 PIF1 PINK1 PISD PITRM1 PKLR PLGRKT PLPBP PMAIP1 PMPCA PMPCB PNPLA8 PNPO PNPT1 POLDIP2 POLG POLG2 POLRMT PPA2 PPIF PPM1K PPOX PPTC7 PPWD1 PRDX2 PRDX3 PRDX4 PRDX5 PRDX6 PRELID1 PRELID2 PRELID3A PRELID3B PREPL PRODH PRODH2 PRORP PRSS35 PRXL2A PSMA6 PSTK PTCD1 PTCD2 PTCD3 PTGES2 PTGR3 PTPMT1 PTPN4 PTRH1 PTRH2 PTS PUS1 PUSL1 PXMP2 PXMP4 PYCR1 PYCR2 PYURF QDPR QRSL1 QTRT1 RAB11FIP5 RAB24 RAB32 RAB35 RAB5IF RARS1 RARS2 RBFA RCC1L RCN2 RDH11 RDH13 RDH14 RECQL4 REXO2 RFK RHOT1 RHOT2 RIDA RMDN1 RMDN3 RMND1 RNASEH1 ROMO1 RPIA RPL10A RPL34 RPL35A RPS14 RPS15A RPS18 RPUSD3 RPUSD4 RSAD1 RTN4IP1 SAMM50 SARDH SARS2 SCCPDH SCO1 SCO2 SCP2 SDHA SDHAF1 SDHAF2 SDHAF3 SDHAF4 SDHB SDHC SDHD SDR39U1 SDSL SECISBP2 SELENOO SEPTIN4 SERAC1 SERHL2 SETD9 SFXN1 SFXN2 SFXN3 SFXN4 SFXN5 SHMT1 SHMT2 SIRT3 SIRT4 SIRT5 SLC16A1 SLC16A11 SLC16A7 SLC22A4 SLC25A1 SLC25A10 SLC25A11 SLC25A12 SLC25A13 SLC25A14 SLC25A15 SLC25A16 SLC25A17 SLC25A18 SLC25A19 SLC25A20 SLC25A21 SLC25A22 SLC25A23 SLC25A24 SLC25A25 SLC25A26 SLC25A27 SLC25A28 SLC25A29 SLC25A3 SLC25A30 SLC25A31 SLC25A32 SLC25A33 SLC25A34 SLC25A35 SLC25A36 SLC25A37 SLC25A38 SLC25A39 SLC25A4 SLC25A40 SLC25A41 SLC25A42 SLC25A43 SLC25A44 SLC25A45 SLC25A46 SLC25A47 SLC25A48 SLC25A5 SLC25A51 SLC25A53 SLC25A6 SLC30A6 SLC30A9 SLC37A4 SLIRP SMDT1 SNAP29 SND1 SOD1 SOD2 SPATA19 SPATA20 SPG7 SPR SPRYD4 SPTLC2 SQOR SSBP1 STAR STARD7 STOM STOML1 STOML2 STX17 SUCLA2 SUCLG1 SUCLG2 SUGCT SUOX SUPV3L1 SURF1 SYNJ2BP TACO1 TAMM41 TARS1 TARS2 TCAIM TCHP TCIRG1 TDRKH TEFM TFAM TFB1M TFB2M THEM4 THG1L THNSL1 TIMCC TIMM10 TIMM10B TIMM13 TIMM17A TIMM17B TIMM21 TIMM22 TIMM23 TIMM29 TIMM44 TIMM50 TIMM8A TIMM8B TIMM9 TIMMDC1 TK2 TKT TMBIM4 TMEM11 TMEM126A TMEM126B TMEM143 TMEM14C TMEM177 TMEM186 TMEM205 TMEM65 TMEM70 TMLHE TOMM20 TOMM22 TOMM34 TOMM40 TOMM40L TOMM5 TOMM6 TOMM7 TOMM70 TOP1MT TOP3A TPI1 TRAP1 TRIAP1 TRIT1 TRMT1 TRMT10C TRMT11 TRMT2B TRMT61B TRMU TRNT1 TRUB2 TSFM TSPO TST TSTD1 TSTD3P TTC19 TUBB3 TUFM TXN2 TXNDC12 TXNRD1 TXNRD2 TYSND1 UCP1 UCP2 UCP3 UNG UQCC1 UQCC2 UQCC4 UQCR10 UQCR11 UQCRB UQCRC1 UQCRC2 UQCRFS1 UQCRH UQCRQ VARS2 VDAC1 VDAC2 VDAC3 VWA8 WARS2 WDR81 XPNPEP3 YARS2 YBEY YME1L1

Column: Data_Sheet_1.xlsx-Chemokines-LPI_treated_HAECS_vs_Control_HAECS
Caption: while those with expression decrease of more than log2 (1) were defined as downregulated (**Supplementary Tables**)  Click here for additional data file
Genes (28): ACKR4 CCL2 CCL20 CCL26 CD164 CD74 CMTM6 CX3CL1 CXCL1 CXCL11 CXCL3 CXCL6 CXCL8 DDX3X EGR1 EIF2AK2 HIF1A HMGB1 IL1B IL33 ITCH ITGB1 JAK1 LRCH1 MCOLN2 RIPK2 TLR3 TNFSF4

Column: Data_Sheet_1.xlsx-Chemokines-Unnamed_2
Caption: while those with expression decrease of more than log2 (1) were defined as downregulated (**Supplementary Tables**)  Click here for additional data file
Genes (14): ATRN CSF1R IL4R IL6 MAP2K5 MAVS MUL1 MYD88 NUP85 RHOA TICAM1 TIRAP TRIM32 ZFPM1
